Source: Rummagene, which extracts columns of genes from supplementary tables. Genes are given as human symbols even where the study used another organism, and not in the table's order.

Genes (21): ADGRG1, ADGRG2, AGER, BCAN, CDCP1, CEACAM5, EDA2R, EGFR, GDF15, HAVCR1, HGF, IGFBP3, KIT, LRRN1, LTBP2, MMP12, NEFL, PRSS8, REN, TNFRSF10B, WFDC2
Column: ADVS-12-e01765-s001.xlsx-Supplementary_Table_8-Unnamed_1

Paper: PMC12407260
